Gene lists read by software from the paper's tables and supplementary files (Rummagene). Names were converted to human gene symbols, whatever the organism studied; row order is not kept.

Genes (1457): A1BG ABCC4 ABI3BP ABL2 ACAT2 ACO1 ACOT9 ACSL4 ACTR3 ADA ADAM12 ADAM9 ADAMTS1 ADAMTS12 ADAMTS14 ADAMTS2 ADAMTS5 ADAMTS6 ADAMTSL1 ADCY7 ADGRB2 ADGRL2 ADISSP ADORA2B AGPAT4 AGPAT5 AGPS AGTPBP1 AGTR1 AHNAK2 AHR AHRR AIFM2 AK2 AK4 AKAP12 AKR1B1 AKT3 ALCAM ALDH1B1 ALDH1L2 ALG13 ALKAL2 ALPK2 ANK1 ANKH ANKRD10 ANKRD28 ANKRD33B ANKRD44 ANKS6 ANLN ANP32E ANPEP ANTXR1 ANTXR2 ANXA1 ANXA2 AOX1 AP1M1 AP1S2 APCDD1 APH1B APOL6 ARGLU1 ARHGAP17 ARHGAP18 ARHGAP21 ARHGAP23 ARHGAP24 ARHGAP31 ARHGAP42 ARHGAP6 ARHGEF10 ARHGEF28 ARHGEF40 ARHGEF9 ARID5B ARIH2 ARL4C ARMCX3 ARRDC3 ARSB ARSJ ARSK ASAH1 ASAP1 ASPHD1 ASXL1 ATG12 ATG7 ATL1 ATL3 ATP11A ATP11C ATP1B3 ATP2B4 ATP2C1 ATP6V1G2 ATP8B2 ATRNL1 AURKB AXIN2 AXL B3GLCT B3GNT5 B3GNT9 B4GALNT1 BACH2 BAG2 BAG4 BAIAP2L2 BATF3 BBS7 BCAR1 BCAR3 BCCIP BDNF BEND6 BICC1 BICD1 BIN1 BIN3 BIRC3 BLACAT1 BMAL1 BMAL2 BMP1 BMP2K BMP5 BMPR1B BNC2 BNIP3L BRCA2 BTG3 BTN2A2 BTN3A3 BTNL9 C12orf75 C18orf54 C19orf12 C1GALT1 C1GALT1C1 C1S C1orf216 C21orf91 C4orf46 C5orf24 C5orf34 C8orf58 C8orf88 C9orf40 CA13 CACHD1 CACNA2D1 CALD1 CALML4 CALR CAMK1 CAMK1D CAMK2D CAMK4 CAMTA1 CAPG CAPN2 CARD10 CAST CAV1 CAV2 CAVIN1 CAVIN3 CAVIN4 CC2D2A CCBE1 CCDC102A CCDC169 CCDC18 CCDC190 CCDC28B CCDC50 CCDC80 CCDC82 CCDC88A CCN1 CCN2 CCNE2 CD109 CD200 CD274 CD320 CD44 CD58 CD70 CD83 CD99L2 CDC14B CDC25C CDC37L1 CDC42EP3 CDCA2 CDCA7 CDH11 CDH2 CDH6 CDIP1 CDK15 CDK6 CDKN2A CDKN2B CDKN2C CDON CDRT4 CDS2 CEMIP2 CENPH CENPI CENPK CENPV CENPW CEP112 CEP162 CEP170 CEP55 CEP70 CEP85L CEP89 CEP97 CFAP300 CFAP58 CFL2 CGAS CHIC1 CHIC2 CHM CHML CHN1 CHRDL1 CHST2 CHST3 CHST7 CIBAR1 CILK1 CIP2A CITED2 CKLF CLIP3 CLIP4 CLN5 CLSPN CMC4 CMSS1 CMTM3 CNKSR3 CNOT7 CNPY3 CNRIP1 CNTLN CNTN4 CNTNAP1 COL1A1 COL1A2 COL27A1 COL3A1 COL4A5 COL4A6 COL5A1 COL5A2 COL6A1 COL8A1 COLGALT1 COLGALT2 COPZ2 CORO1C COTL1 CPA3 CPAP CPNE2 CREB3L1 CREB5 CRIM1 CRISPLD2 CSPP1 CSRP2 CSTF3 CTHRC1 CTNNAL1 CTSB CTSC CTSL CTSV CUL4B CXCL1 CXCL2 CXCL5 CXCL8 CYB5R5 CYBRD1 CYP1B1 CYP27C1 CYTH3 DAB2 DACT1 DCBLD1 DCBLD2 DCLK1 DDAH1 DDR2 DEF8 DENND2A DENND5B DEPDC1 DEPDC1B DEPDC7 DEPP1 DEUP1 DFFA DGAT2 DHFR DIAPH2 DIAPH3 DIO3 DIPK1A DIPK1B DIS3 DKK3 DLK2 DLL3 DMAC1 DMD DNAJB4 DNAJB6 DNAJC10 DNAJC18 DOCK1 DOCK10 DOCK5 DONSON DPF1 DPF3 DPH3 DPY19L1 DPY19L2 DPYD DPYSL2 DPYSL4 DRC11 DSE DSEL DSN1 DST DTX3L DUSP7 DYNC1I2 DYRK2 DYRK3 DZIP1 E2F1 E2F7 EBF1 EBNA1BP2 ECHDC1 ECM2 ECPAS EDIL3 EDN1 EEF1AKMT2 EFEMP2 EFNA5 EFNB2 EFNB3 EGFR EGLN1 EHD2 EHD3 EIF4EBP1 EIF5A2 ELAVL1 ELAVL2 ELF4 ELFN1 ELK3 ELL2 ELP3 ELP5 EMB EML1 EMP1 EMP3 ENC1 ENOX1 ENTPD4 EOGT EOLA1 EPB41L2 EPG5 EPHA2 EPHA5 EPSTI1 ERAP1 ERBIN ERC1 ERCC6 ERCC6L ERFE ERI1 ERICH1 ERLIN1 ERLIN2 ERP44 ERRFI1 ESCO2 ETS1 ETV5 EVA1A EVI2A EXO5 EXOG EXOSC3 EXOSC8 EXT1 EXTL2 FABP5 FADS2 FAM114A1 FAM120C FAM13C FAM161A FAM171A1 FAM229B FAM89A FANCB FAT3 FAT4 FBLIM1 FBLN2 FBN1 FBN2 FBXL2 FBXL5 FBXL7 FBXO10 FBXO43 FBXO5 FER FERMT2 FGF1 FGF12 FGF2 FGFR1 FGFRL1 FHL1 FIBCD1 FIGN FJX1 FKBP14 FKBP1A FKBP7 FLNA FLRT2 FMNL2 FN1 FNDC3B FOSL1 FOSL2 FOXC1 FOXD1 FOXE1 FOXF2 FOXG1 FOXL2 FRMD4A FRMD6 FSCN1 FSD1 FSD1L FST FSTL1 FUBP1 FUCA2 FUOM FXN FXYD5 FZD2 FZD7 GAD1 GALNT10 GALNT14 GALNT16 GALNT2 GART GAS1 GAS6 GASK1B GBP1 GCFC2 GCLM GCNA GCNT2 GDF15 GFRA1 GGACT GGH GID4 GINS4 GJA1 GJA3 GJC1 GLIPR1 GLIS3 GLT8D1 GNE GNG10 GNG12 GNG4 GNRH1 GOPC GPC6 GPR107 GPR137C GPR161 GPR176 GPR180 GPR85 GPRASP2 GPX1 GPX8 GRIN2A GRIN2D GRK5 GSDME GSTA4 GSTP1 GTF2E2 GTF2F2 GTPBP8 GUCY1A2 GUCY1B1 GXYLT2 GYG2 GYPC HABP4 HACD1 HAS2 HAS3 HAUS1 HAUS6 HAUS7 HBEGF HDAC9 HDLBP HDX HECTD2 HEG1 HERC4 HHEX HINT1 HMGA2 HMGCS1 HMGN4 HMOX1 HMX2 HNRNPA1L2 HOOK3 HORMAD1 HOXB3 HOXC8 HPRT1 HPS1 HPS3 HPSE HRCT1 HRH1 HS2ST1 HSD17B11 HSF2BP HSPH1 HUWE1 HYCC1 ICA1L ICAM1 ID1 ID2 ID3 ID4 IER5L IFIT3 IFNAR2 IFT52 IFT81 IGF2BP2 IGF2BP3 IGFBP3 IGFBP7 IGFN1 IKBIP IKBKB IL13RA1 IL15 IL17D IL1R1 IL1RAP IL27RA IL31RA IL6 IL6ST INA INAFM1 INHBA INHBE INPP1 IPO11 IPO5 IRAK1 IRAK2 IRF1 ITGA3 ITGA4 ITGA6 ITGB1 ITM2C ITPRIP ITPRIPL1 ITSN1 JADE1 JAG1 JAM2 JAZF1 JPH2 JRKL JUN KANK2 KATNAL1 KCNB1 KCNIP1 KCNK3 KCNMA1 KCNQ5 KCTD12 KCTD4 KCTD9 KDELR3 KIAA1586 KIF18A KIF1B KIF5C KIF7 KIRREL1 KLF12 KLF6 KLF7 KLHL15 KLHL18 KLHL23 KLHL5 KLHL7 KLHL9 KPNA5 KRTAP2-3 KYAT1 L3HYPDH L3MBTL1 LACC1 LACTB LAMC1 LAMC3 LAMP2 LARP6 LATS2 LDHB LHFPL2 LHFPL6 LHX2 LHX9 LIF LINGO2 LIX1L LMO4 LOX LOXL1 LOXL2 LPAR6 LRCH2 LRP12 LRRC23 LRRC3B LRRC7 LRRC8C LRRN1 LSS LY6K LYST LZTFL1 LZTS3 MACF1 MACROH2A1 MAD1L1 MAFF MAGEA12 MAGEE1 MAK16 MALT1 MAML2 MAMLD1 MAN2A1 MAP1B MAP2 MAP3K14 MAP3K20 MAP3K7CL MAP4 MAP4K4 MAP7D3 MAPK7 MAPRE2 MARCKS MATR3 MB21D2 MCAM MCM8 MCOLN3 MCPH1 MDFIC ME2 ME3 MED31 MEGF6 MELK MET MFAP2 MGARP MIB1 MICAL1 MICAL2 MICALL1 MICB MICU3 MID1 MITF MLF1 MLLT11 MMP14 MMP16 MNS1 MOCS2 MOK MOSPD1 MPP1 MRAP2 MRAS MRC2 MRPL43 MRPL50 MRPS6 MSANTD3 MSL3 MSN MSRB3 MSTN MSX1 MTAP MTCL1 MTCP1 MTHFD1L MTHFD2L MTMR6 MTMR9 MTRF1 MVP MX2 MXRA7 MYBL1 MYBL2 MYH10 MYL9 MYLK MYO10 MYO1E MYO5A MYO9B MYOF MZT1 NABP1 NATD1 NAV1 NAV2 NBPF1 NCAPG NCS1 NDC80 NDRG3 NDUFAF2 NECAP2 NECTIN3 NEDD4 NEIL2 NEK3 NEXN NF2 NFE2L3 NFIL3 NFIX NFKBIZ NGF NIBAN1 NLN NMI NMT2 NNMT NOL4L NOL9 NPHP3 NPR2 NPR3 NR2F2 NR3C1 NRAS NRBP2 NRDC NREP NRG1 NRIP3 NRN1 NRP1 NRXN3 NSDHL NT5E NTN4 NTRK3 NUP153 NUP58 NUTF2 NXN NXPE3 NXPH2 OBI1 OBSL1 ODF2L OGFRL1 OGG1 OLFML2A OLFML2B OPTN ORMDL1 OSBPL6 OSER1 OSMR OSR2 OSTM1 OXTR P2RX5 P3H1 P3H2 P4HA2 P4HA3 PABIR2 PABIR3 PABPC4L PAG1 PALD1 PALM PALM3 PAM PANK2 PAPPA PAPSS2 PARP14 PARP4 PARP9 PARVB PAX6 PAX8 PBK PBX4 PCDH18 PCDH9 PCGF6 PCIF1 PCM1 PCOLCE2 PDE1C PDE4A PDE4DIP PDE8A PDGFC PDK1 PDLIM1 PDLIM2 PDLIM7 PDP1 PDZRN3 PFAS PFDN1 PFN2 PGAP1 PGBD1 PGBD3 PGM1 PHF19 PHF6 PHLDB2 PHTF1 PHYHIPL PIAS2 PIGL PIK3CD PIM1 PIMREG PINX1 PIP4K2A PJA1 PKD1L2 PKIG PKN3 PLAA PLAC8 PLAU PLAUR PLBD1 PLCB4 PLCE1 PLCXD2 PLEKHF1 PLEKHG2 PLEKHO1 PLIN2 PLK2 PLOD1 PLOD2 PLPBP PLPP1 PLPP3 PLS3 PLSCR4 PLTP PLXDC2 PM20D2 PMP22 PMS1 PNMA2 PNMA8A POGLUT2 POGLUT3 POLR1E POLR3D POLR3G POPDC1 POPDC3 POSTN POU3F2 POU4F1 PPARG PPFIBP1 PPM1H PPP1R18 PPP1R3C PPP2CB PPP2R1B PPP2R3A PPP3CC PPP4R1 PPWD1 PRDM2 PRICKLE1 PRIM2 PRKAG2 PRKCA PRKD3 PRMT2 PRNP PROS1 PRPF38A PRPS1 PRR16 PRR5L PRRG1 PRRX1 PRRX2 PRSS23 PRTFDC1 PRUNE2 PRXL2C PSAT1 PSG1 PSG2 PSG3 PSG4 PSG5 PSG6 PSG7 PSG9 PSIP1 PSMB8 PSMB9 PSMD9 PSMG4 PTGER4 PTGFR PTGR1 PTK7 PTN PTPRB PTPRE PTPRG PTPRJ PTPRR PUM3 PXDC1 PXDN PXDNL PXYLP1 QKI QSOX2 RAB23 RAB31 RAB32 RAB34 RAB36 RAB39B RAB3B RAB7B RAB8B RABEPK RAD54B RAI14 RALGPS2 RANGRF RAP1A RAP2A RAPH1 RASAL2 RASGRP3 RASSF1 RAVER2 RB1 RBBP4 RBFOX2 RBL1 RBM26 RBM7 RBMS3 RBMX2 RBPMS2 RC3H2 RCBTB2 RCN1 RCN3 RDH10 RDX RECK RELB REXO2 RFC3 RFESD RFLNB RFTN1 RFXAP RGL1 RGMB RGS2 RGS20 RGS3 RGS4 RGS5 RHOBTB2 RHOQ RIC1 RIMS2 RIMS3 RIN2 RIN3 RNASEH2B RND3 RNF170 RNF182 ROBO1 ROR1 RP2 RPGRIP1L RPRD1A RPS23 RPUSD3 RRAS RRAS2 RSPO3 RSRP1 RSU1 RTCA RTKN2 RTL8C RTN4 RUNX1 RUNX2 RWDD3 S100A2 S1PR1 SACS SAMD4A SAMD5 SAMD9 SAMHD1 SAMTOR SARM1 SCARF2 SCD5 SCG2 SCHIP1 SCLT1 SCLY SDC3 SDHAF3 SEC22C SEC24D SERAC1 SERPINE2 SERPINH1 SFRP1 SFRP2 SFT2D2 SGCB SGCE SGK1 SGTB SH2B3 SH2D5 SH3BGRL SH3BGRL2 SH3KBP1 SH3PXD2A SH3PXD2B SH3RF3 SHCBP1 SHFL SHLD1 SHOX2 SIGMAR1 SIK1 SIK2 SIK3 SIM1 SIRAL1 SIRPA SIX1 SIX2 SKA1 SKA3 SKP2 SLC16A1 SLC16A2 SLC16A9 SLC1A6 SLC20A2 SLC25A14 SLC25A23 SLC25A32 SLC25A37 SLC25A51 SLC2A3 SLC2A6 SLC35A2 SLC35B4 SLC35G1 SLC35G2 SLC39A14 SLC43A3 SLC4A7 SLC68A1 SLC6A16 SLC7A1 SLC7A11 SLC9A6 SLC9B2 SLC9D1 SLCO3A1 SLFN12 SLIT3 SLITRK5 SLK SMAD6 SMAD9 SMARCA1 SMC2 SMC4 SMCO4 SMURF2 SNAI2 SNAP25 SNAPC1 SNX12 SNX7 SNX9 SOAT1 SOD2 SORBS3 SP100 SPAAR SPARC SPART SPATA24 SPC24 SPDL1 SPECC1 SPMIP4 SPOCK1 SPON2 SPRY2 SPTLC1 SQSTM1 SREK1IP1 SRFBP1 SRR SRSF11 SRSF12 SSBP4 ST3GAL2 ST6GALNAC3 ST6GALNAC5 STAC STAM STAMBPL1 STARD13 STARD4 STARD9 STEAP1B STK10 STK17A STK17B STK32C STMN3 STX2 STXBP5 SUGCT SUGT1 SUSD5 SWAP70 SYCP2L SYDE1 SYNC SYNE1 SYNM SYT11 SYT16 TAF13 TAGLN TAP2 TAPBP TASOR TBC1D2 TBC1D4 TBC1D8B TBX15 TBX18 TBXA2R TCEA2 TCF19 TCF4 TCFL5 TDRP TENM2 TENT5A TES TET1 TEX10 TFPI TGFB1I1 TGFB2 TGFBI THBS1 THBS2 THY1 TIAM2 TIMM8A TIMP1 TIMP2 TIPARP TIPE1 TLCD3A TLCD4 TLCD5 TLE4 TLN1 TM2D2 TM4SF1 TM4SF18 TMED4 TMED5 TMEFF1 TMEFF2 TMEM107 TMEM108 TMEM158 TMEM178B TMEM217 TMEM234 TMEM43 TMEM44 TMEM45A TMEM47 TMEM67 TMEM8B TMLHE TMSB15B TMX3 TNC TNFAIP8 TNFRSF10B TNFRSF19 TNFSF9 TNPO1 TNS3 TPM1 TPM2 TPM4 TRABD2A TRAM2 TREX1 TRIM35 TRIM7 TRIO TRMT6 TRO TRPC1 TRPC3 TRPC4 TSC22D2 TSPAN5 TSR1 TTC28 TTLL7 TUB TUBB2A TUBB2B TUBB6 TUBE1 TUFT1 TUT4 TWIST1 TWIST2 TWSG1 TXNDC15 TXNDC17 UAP1 UBE2A UBE2G2 UBXN8 UCHL1 UGCG UGGT2 UGT8 UPF3B UPP1 UQCC1 UQCC5 USP31 USP49 USP9X UTRN VAMP3 VCAN VCL VDAC3 VEGFC VGF VGLL3 VIM VLDLR VPS35L VPS37A VPS53 VRK3 VXN WASF1 WASF3 WBP4 WDR4 WDR47 WDR76 WLS WNK3 WNT5A WNT5B WRN WWTR1 XAF1 XDH XPO4 YBEY ZBED11 ZBTB18 ZBTB38 ZC3H12C ZC4H2 ZCCHC18 ZDHHC15 ZDHHC2 ZEB1 ZEB2 ZFHX4 ZFP28 ZFP37 ZFP69 ZFP69B ZFP82 ZFPM2 ZFX ZIC1 ZIC2 ZIK1 ZMAT3 ZMYM6 ZNF101 ZNF177 ZNF229 ZNF257 ZNF280B ZNF280C ZNF281 ZNF285 ZNF300 ZNF347 ZNF354C ZNF385B ZNF385D ZNF404 ZNF415 ZNF430 ZNF431 ZNF439 ZNF462 ZNF469 ZNF470 ZNF471 ZNF492 ZNF502 ZNF503 ZNF512 ZNF518B ZNF529 ZNF532 ZNF568 ZNF569 ZNF585B ZNF599 ZNF608 ZNF618 ZNF626 ZNF655 ZNF667 ZNF677 ZNF738 ZNF836 ZNF85 ZNF850 ZNF880 ZNF883 ZNF93 ZSCAN5A ZYX
Column: 41419_2018_1287_MOESM5_ESM.xlsx-Sheet1-Unnamed_8
Caption: We further assessed the association between hsa_circ_00178**3**  supplementary table 3

Genes (823): ABCC4 ABCD3 ABL2 ACAT2 ACO1 ACSL4 ACTR3 ADA ADAMTS12 ADAMTS6 ADCY7 ADGRL2 ADORA2B ADRB2 AFAP1L1 AGPAT4 AGPS AGTPBP1 AHNAK2 AHR AK2 AK4 AKAP12 AKR1B1 AKR1C3 AKT3 ALDH1L2 ALPK2 ANKH ANKRD1 ANKRD10 ANKRD28 ANKRD33B ANKRD44 ANP32E ANPEP ANTXR1 ANTXR2 ANXA1 ANXA2 AOX1 AP1M1 AP1S2 APOL6 ARHGAP18 ARHGAP23 ARHGAP26 ARHGAP28 ARHGAP29 ARHGEF28 ARSB ARSJ ASXL1 ATL3 ATP11A ATRNL1 AURKB AXIN2 AXL B3GLCT B3GNT5 BAG2 BATF3 BCAR3 BCCIP BDNF BEND6 BEND7 BICC1 BICD1 BIN1 BIRC3 BMAL1 BMAL2 BMP2K BMP5 BMPR1B BTG3 BTN3A3 C12orf75 C1GALT1 C1RL C1S C21orf91 C8orf88 CA13 CACHD1 CALD1 CAMK1 CAMK1D CAMK2D CAMK4 CAPG CARD10 CARD16 CARD6 CASP4 CAST CAV1 CAV2 CAVIN1 CAVIN3 CCBE1 CCDC169 CCDC18 CCDC50 CCDC80 CCDC82 CCDC88A CCN1 CCN2 CD109 CD274 CD44 CD58 CD83 CDC14B CDC42EP3 CDC7 CDCA7 CDH11 CDH12 CDH2 CDH6 CDK15 CDK6 CDKN2A CDKN2B CENPI CENPV CEP70 CEP85L CFB CFL2 CGAS CHAC2 CHIC2 CHN1 CHST2 CHST3 CHST7 CIBAR1 CLGN CLIC4 CLIP4 CMC4 CMSS1 CMTM3 CNKSR3 COL1A1 COL27A1 COL3A1 COL4A1 COL4A2 COL5A1 COL5A2 COL6A1 COL8A1 COLGALT1 CORO1C COTL1 CPED1 CPNE2 CPNE8 CREB5 CRIM1 CSRP2 CSTF3 CT83 CTBS CTH CTNNAL1 CTSC CUL4B CXCL1 CXCL2 CXCL8 CYBRD1 CYP1B1 CYP26B1 CYTH3 DAB2 DCBLD1 DDAH1 DDR2 DDX60 DENND2A DENND2B DENND5B DEPDC1 DEPDC7 DEPP1 DFFA DIAPH2 DIAPH3 DIPK1A DKK3 DLK2 DLL3 DMD DNAJB4 DNAJC10 DNAJC18 DOCK5 DPYD DPYSL2 DR1 DSE DSEL DST DTX3L DUSP7 DZIP1 E2F7 EBF1 ECHDC1 ECM2 ECPAS EDIL3 EFNA5 EGFR EGR1 EHD2 EIF4EBP1 ELAVL1 ELAVL2 ELK3 ELL2 ELP5 EMP1 EMP3 ENC1 EOGT EPG5 EPHA2 EPHB2 ERAP1 ERC1 ERFE ERI1 ERRFI1 ETS1 ETV5 EVA1A EVI2A EXO5 EXOSC8 EXT1 EXTL2 F2R F3 FABP5 FAM114A1 FAM135A FAM171A1 FAM221A FAM229B FAM89A FBLIM1 FBN1 FBXO43 FER FERMT2 FGFBP1 FGFR1 FHL1 FIBCD1 FIBIN FIGN FJX1 FKBP1A FKBP7 FLRT2 FMNL2 FN1 FNDC3B FOSL1 FOXC1 FOXF2 FOXO1 FRMD6 FSCN1 FSTL1 FYN FZD2 FZD7 GAD1 GADD45A GALNT10 GALNT14 GAS1 GBP1 GBP2 GBP3 GCFC2 GCLM GCNT2 GFPT2 GJA3 GJB2 GJC1 GLIPR1 GLIS3 GLMN GLRX GLT8D2 GNE GNG12 GPR161 GPR176 GPR180 GPX1 GPX8 GRK5 GSDME GSTP1 GTF2F2 GUCY1B1 GXYLT2 GYG2 GYPC HABP4 HAS2 HBEGF HDAC9 HEG1 HERC5 HINT1 HLA-A HLA-B HLA-C HLA-F HLA-G HMGA2 HMOX1 HNMT HNRNPA1L2 HOXA1 HOXB3 HPSE HRH1 HS2ST1 HSD17B11 HYCC1 ICAM1 ID4 IFI44 IFIT3 IGF2BP2 IGF2BP3 IGFBP3 IGFBP7 IKBIP IL15 IL15RA IL27RA IL31RA IL6 IL6ST INHBA INHBE INPP1 IPO5 IRAK1 IRAK2 IRF1 ITGA3 ITGA6 ITGB1 ITGBL1 ITM2C ITPRID2 ITPRIP JAG1 JAZF1 JPH2 KATNAL1 KCNQ5 KCTD12 KCTD4 KIAA1586 KIRREL1 KLF6 KLHL15 KLHL2 KLHL23 KLHL5 KLHL7 KPNA5 KRTAP2-3 KYAT1 L3HYPDH LACC1 LACTB LAMC3 LARP6 LHFPL6 LHX2 LIF LIX1L LMO4 LMO7 LONRF3 LOX LOXL1 LOXL2 LPIN1 LRP12 LRRC8C LRRC8D LUZP1 LY6K LYN LZTS3 MACF1 MAD1L1 MAFF MAGEA12 MALT1 MAML2 MAMLD1 MAP1B MAP2 MAP3K20 MAP3K5 MAP3K7CL MAP4K4 MAP7D3 MAPRE2 MARCKS MBP MCAM MCOLN3 MDFIC ME2 ME3 MED31 MET METTL4 MICAL2 MICALL1 MID1 MIER1 MLLT11 MMP14 MND1 MOCOS MOK MPP1 MRC2 MRPL43 MSANTD3 MSN MSRB3 MT1E MT1F MT1HL1 MT1X MT2A MTAP MTCL1 MTCP1 MTHFD1L MTHFD2L MVP MXRA7 MYEOV MYLK NAB1 NABP1 NAV1 NAV2 NAV3 NCOA7 NDC80 NDUFAF2 NECTIN3 NEK3 NEXN NF2 NFE2L3 NFIX NFKBIZ NIBAN1 NLRC5 NMI NMT2 NNMT NOL4L NREP NRG1 NRN1 NSDHL NT5E NTN4 NUP153 NXPE3 OAF ODF2L OGFRL1 OLFML2A OPTN ORMDL1 OSBPL6 OSMR P2RX5 P3H1 P3H2 PALLD PAPPA PAPSS2 PAQR5 PARP14 PARP4 PARP9 PAX6 PCDH18 PCGF6 PCOLCE2 PCSK6 PCSK9 PDE4A PDE4DIP PDE8A PDGFC PDK1 PDP1 PELI1 PGAP1 PGBD1 PGM1 PHLDB2 PHTF1 PIK3CD PIM1 PITX1 PLAC8 PLAGL1 PLAU PLAUR PLCXD2 PLD1 PLEKHF1 PLIN2 PLPP3 PLS3 PLSCR4 PLXNA2 PM20D2 PNMA2 PNMA8A POLR3G POPDC3 POU4F1 PPARG PPM1E PPP1R18 PPP1R3C PPP2R1B PPP3CC PPP4R1 PRICKLE1 PRIM2 PRKAA2 PRKCA PRKD3 PRNP PROS1 PRPF38A PRR16 PRR5L PRRG1 PRRX2 PRTFDC1 PRXL2C PSAT1 PSMB8 PSMB9 PTK7 PTN PTPN2 PTPRE PTPRR PUM3 PXDC1 QKI RAB23 RAB31 RAB32 RAB34 RAB8B RAC2 RAI14 RASAL2 RASSF1 RAVER2 RB1 RBFOX2 RBM26 RBMS3 RCBTB2 RCN1 RCN3 RDX RELB RFESD RFLNB RFTN1 RFXAP RGCC RGL1 RGMB RGS2 RGS20 RIMS2 RIMS3 RIN2 RIN3 RNASEH2B RND3 RNF182 ROR1 RRAS2 RSRP1 RTCA RUNX2 RWDD3 S100A2 SACS SAMD4A SAMD9 SCLT1 SCLY SDC3 SDHAF3 SEC14L1 SEC24D SEH1L SEL1L3 SERPINB1 SERPINE2 SERPINH1 SFRP1 SGCE SGK1 SGTB SH2B3 SH2D5 SH3BGRL2 SH3KBP1 SH3PXD2B SH3RF3 SHFL SHLD1 SHOX2 SIM1 SIX1 SKP2 SLC16A1 SLC1A6 SLC25A23 SLC25A37 SLC2A3 SLC35B4 SLC35G1 SLC35G2 SLC39A14 SLC39A8 SLC43A1 SLC43A3 SLC7A1 SLC7A11 SLC9A6 SLC9B2 SLCO3A1 SLFN12 SMAD9 SMCHD1 SMURF2 SNAI2 SNAPC1 SOAT1 SOCS5 SOD2 SP100 SPARC SPART SPDL1 SPIRE1 SPRED1 SPRY2 SQSTM1 SRR SRSF11 ST3GAL2 ST3GAL3 ST6GALNAC5 ST7L STAC STAMBPL1 STARD4 STING1 STK10 STK17A STK17B STX2 SUN1 SUPT3H SUSD5 SYCP2L SYDE1 SYNE1 SYNM TAF13 TAGLN TAP2 TASOR TBC1D1 TBC1D2 TBC1D4 TENM1 TET1 TGFB1I1 TGFB2 TGFBI TGFBR2 TGFBR3 TIMP1 TIPE1 TLCD3A TLCD4 TLCD5 TLE4 TLN2 TM4SF1 TMED5 TMEFF1 TMEM156 TMEM158 TMEM45A TMLHE TMOD1 TNC TNFAIP8 TNFRSF10B TNFRSF21 TNFSF9 TNPO1 TNS3 TOX TOX2 TPM2 TRABD2A TRAM2 TRIO TSR1 TTLL7 TUBB6 TUBE1 TUT4 TWIST2 TWSG1 TYMS UACA UBASH3B UGT8 UNC5B UPF3B UPP1 USP33 VCAN VEGFC VGLL3 VIM VLDLR VPS53 VSNL1 WASF1 WDR4 WDR47 WLS WNK3 WNT5A WNT5B WWTR1 XPO4 ZC3H12C ZDHHC2 ZEB1 ZEB2 ZFP69 ZFP69B ZFP82 ZIC1 ZIC2 ZIK1 ZMYM6 ZNF229 ZNF280C ZNF285 ZNF326 ZNF347 ZNF354C ZNF385D ZNF404 ZNF415 ZNF469 ZNF470 ZNF502 ZNF512 ZNF518B ZNF532 ZNF569 ZNF585B ZNF599 ZNF608 ZNF655 ZNF667 ZNF677 ZNF836 ZNF880 ZNHIT6 ZYX
Column: 41419_2018_1287_MOESM6_ESM.xlsx-Sheet1-correlate_co-efficiencies_of_differentially_expressed_genes
Caption: cancer samples, we found that hsa_circ_001783 was 2.5–3-folds higher in TNBC cell lines (MDA-MB-231, MDA-MB-**4**)  supplementary table 4

Paper: PMC6343010 (part 2 of 2)
